Paper: PMC2474617
Gene lists read by software from the paper's tables and supplementary files (Rummagene). Names were converted to human gene symbols, whatever the organism studied; row order is not kept.

Column: 1471-2105-9-300.nxml--Gene_Symbol
Caption: 13 (35%) have existing annotation associated with cartilage including several well-established cartilage biomarkers (Table **2**)  Cartilage-specific scores for genes with existing functional annotation linked to cartilageHapln1COMPCOL11A1AGC1COL2A1TNCPRG4SOX9ITGA10
Genes (7): COL2A1, SOX9, COL11A1, PRG4, TNC, ITGA10, COMP
